Source: Rummagene, which extracts columns of genes from supplementary tables. Genes are given as human symbols even where the study used another organism, and not in the table's order.

Genes (1962): A2M AARS2 ABCA1 ABCB1 ABCB10 ABCC1 ABCC3 ABCC4 ABCD1 ABHD11 ABHD13 ABHD14A-ACY1 ABHD17A ABL1 ABLIM1 ABLIM3 ABTB2 ABTB3 ACAD10 ACAD11 ACAD9 ACADM ACADSB ACAN ACAT1 ACBD3 ACBD5 ACLY ACO2 ACOT13 ACOT9 ACOX1 ACOX3 ACSF2 ACSF3 ACSS1 ACSS3 ACTA1 ACTA2 ACTN1 ACTN3 ACTR6 ACVR1 ACY1 ADAM12 ADAM19 ADAM9 ADAMTS1 ADAMTS5 ADAR ADCY3 ADD3 ADGRF5 ADGRL2 ADGRL4 ADO AFG3L2 AGO2 AGPAT5 AGPS AHCY AHR AIMP2 AJUBA AK2 AK3 AK5 AKAP1 AKAP8L AKR1A1 AKR1B1 AKR1B10 AKTIP ALDH1A1 ALDH2 ALDH4A1 ALDH5A1 ALDH6A1 ALG11 ALG2 ALKBH5 ALS2CL AMFR AMIGO2 AMOTL1 AMPD2 ANAPC1 ANGEL1 ANGPTL4 ANK3 ANKLE2 ANKRD1 ANKRD2 ANKRD44 ANKRD50 ANKRD52 ANKZF1 ANLN ANO10 ANP32E ANPEP ANXA1 ANXA11 AOX1 AP1G2 AP2A2 APAF1 APBB2 APC APCDD1L APOL2 APOL3 APPBP2 APPL2 AQP1 ARAP2 ARF4 ARFGAP1 ARFIP2 ARHGAP18 ARHGAP29 ARHGAP32 ARHGAP35 ARHGAP5 ARHGDIB ARHGEF2 ARID3A ARL1 ARL3 ARL4C ARL6IP5 ARMC9 ARV1 ASAP1 ASCC2 ASCC3 ASL ASNS ASPH ASS1 ATG101 ATG4A ATG7 ATIC ATL3 ATOX1 ATP10A ATP11A ATP1A1 ATP1B3 ATP2B1 ATP2B4 ATP5F1A ATP5F1B ATP5F1C ATP5F1E ATP5PB ATP5PO ATP6V1C1 ATP7A ATP8B1 ATXN1 ATXN10 ATXN7L3B AUH AURKB AXIN1 AXL AZI2 B3GALT6 B4GALT1 B9D1 BACC1 BAG1 BAG2 BAIAP2 BAZ2B BBS5 BBS7 BCAP31 BCAT1 BCKDHB BCKDK BCL10 BCL2L13 BDH1 BET1L BGN BLTP1 BLZF1 BMP1 BMPR2 BNIP3 BPGM BRD4 BRIX1 BTN3A3 C1GALT1 C1QBP C1QTNF1 C1orf116 C2CD2 C2CD2L C3 C5orf15 CA12 CAB39 CACHD1 CACYBP CAD CALB2 CALD1 CALU CAMK2B CAMK4 CAMKK1 CAMLG CAMSAP1 CAND2 CANT1 CAP1 CAP2 CAPN10 CAPN5 CAPRIN1 CARMIL1 CARS2 CASC3 CASP1 CAT CAV1 CAVIN1 CAVIN2 CBFB CBL CBR4 CBX4 CCDC127 CCDC137 CCDC167 CCDC186 CCDC51 CCDC86 CCDC9 CCN1 CCN2 CCNA2 CCND3 CCNDBP1 CCT8 CD248 CD2AP CD320 CD40 CD55 CD63 CD74 CD82 CD9 CDA CDC40 CDC42EP1 CDC42EP2 CDC42EP3 CDC42EP4 CDC73 CDCP1 CDH13 CDH2 CDH6 CDK1 CDK11B CDK14 CDK19 CDK4 CDK5RAP3 CDKN2A CDKN2B CDR2L CEBPZ CELSR1 CEMIP CEMIP2 CENPC CENPH CEP170 CEP170B CEP250 CEP55 CERCAM CES2 CFAP20 CFAP36 CFH CFI CGNL1 CHAF1A CHAF1B CHCHD2 CHCHD3 CHD2 CHERP CHMP1B CHRM2 CHST11 CHST12 CHST3 CHSY1 CHTF8 CIAO2B CIAO3 CIB1 CIC CIT CKS1B CLASP2 CLASRP CLCN7 CLDN11 CLDN16 CLEC11A CLEC4E CLIC3 CLN3 CLPTM1 CLPX CLSTN3 CLTCL1 CLUH CMAS CMBL CMC1 CMIP CMPK1 CMTM6 CNN1 CNN2 CNN3 CNP CNPY3 CNTN1 CNTNAP1 COA3 COA4 COA6 COA7 COBLL1 COG2 COG3 COL11A1 COL12A1 COL16A1 COL18A1 COL1A1 COL2A1 COL4A1 COL5A1 COL5A2 COL6A3 COL6A6 COL7A1 COL8A1 COMT COPB2 COPZ1 CORO1B COTL1 COX11 COX14 COX4I1 COX7A2L COX7C COXFA4 CPA4 CPEB4 CPNE7 CPNE8 CPOX CPS1 CPT1A CRABP2 CRELD2 CRIM1 CRIP1 CRIP2 CRMP1 CRYAB CRYZ CS CSDC2 CSDE1 CSGALNACT2 CSNK2B CSRP1 CST1 CTDSPL CTH CTHRC1 CTNNA1 CTNNA2 CTNNAL1 CTNNB1 CTNND1 CTPS1 CTSA CTSC CTSD CTSS CTXN1 CUL4B CUL9 CYB5A CYB5R3 CYB5R4 CYFIP2 CYP2S1 CYP3A5 CYP51A1 CYRIA CYTH2 DAAM2 DAB2IP DAP3 DAPK3 DAPP1 DARS1 DARS2 DBT DCBLD1 DCDC2 DCLK1 DCLK2 DCN DDB1 DDRGK1 DDX11 DDX17 DDX27 DDX3Y DDX52 DDX60 DECR1 DEK DENND11 DENND2A DENND2D DERL1 DERL2 DGKA DGKI DHCR24 DHCR7 DHFR DHRS7B DHX15 DHX57 DIABLO DICER1 DIP2B DIP2C DIXDC1 DLAT DLD DLG1 DLGAP4 DMWD DMXL1 DMXL2 DNAJB2 DNAJB4 DNAJB5 DNAJC1 DNAJC14 DNAJC2 DNM1 DNMBP DNMT3A DOCK10 DOCK4 DOHH DOK1 DPF2 DPP4 DPY19L1 DPY30 DSC2 DSEL DSG2 DSN1 DSP DST DSTN DTNA DTWD2 DTX3L DTYMK DUSP1 DUT DVL1 DYM DYNC1I1 DYNC1LI2 DZIP3 E2F4 EAPP EBNA1BP2 ECD ECH1 ECI2 ECM1 EDIL3 EDN1 EDNRA EEF1B2 EEF1G EFHD1 EFNB1 EFNB2 EGFR EHD1 EHD2 EHD3 EIF2AK2 EIF3B EIF4A3 EIF4G2 EIF5 EIF5B EIF6 ELAPOR2 ELOVL5 EMC1 EMC8 EMC9 EMILIN1 EML1 EML4 ENAH ENC1 ENG ENO2 ENPEP ENPP1 ENTPD7 EPB41 EPB41L1 EPB41L2 EPCAM EPHB1 EPHB4 EPN1 EPPK1 EPS8 ERAP1 ERBIN ERCC3 ERF ERGIC1 ERLIN2 EVL EXD2 EXOC4 EXOC8 EXOSC4 F11R F2R FAABTP FADS1 FADS2 FAHD1 FAM107B FAM110B FAM114A1 FAM177A1 FAM20C FAM219A FAM234A FAM3A FAM89B FANCI FARS2 FAS FASTKD4 FBLIM1 FBLN1 FBXL18 FBXO4 FBXO7 FBXW11 FCGRT FCHSD2 FDFT1 FDX1 FDXR FEM1B FEN1 FERMT2 FGD4 FGD6 FGF1 FH FHIP1B FHL3 FIBP FILIP1 FKBP10 FKBP11 FKBP14 FKBP4 FLNA FLNC FLOT1 FLOT2 FLRT2 FLRT3 FLT1 FMNL3 FN1 FNBP1 FNBP4 FNDC3A FNDC3B FOLR1 FOSL2 FOXC2 FOXO1 FOXP4 FOXS1 FRMD6 FRY FSCN1 FSTL1 FSTL3 FTSJ1 FUCA1 FUT8 FXYD2 FYN G3BP2 G6PD GALE GALNT10 GALNT14 GALNT16 GALNT2 GALNT5 GALNT7 GAPVD1 GBF1 GBP1 GBP2 GCC1 GCDH GCNT4 GDA GDI1 GDPD5 GFAP GFM1 GFPT1 GFPT2 GGA1 GGT5 GINS1 GIPC1 GJA1 GJB3 GLDC GLI4 GLIPR1 GLIPR2 GLS GLUD1 GLUL GLYAT GLYR1 GMIP GMPR GNA13 GNB1L GNG11 GNPAT GNPDA1 GOLGA1 GOLGA2 GOLGA6B GOLIM4 GOLPH3 GOLT1B GOPC GORASP1 GORASP2 GOT2 GPATCH11 GPATCH8 GPBP1 GPC4 GPD2 GPRC5A GPRC5B GPRC5C GPS2 GPT2 GPX1 GPX4 GRB10 GRHPR GSDMD GSDME GSE1 GSK3A GSTK1 GTF2H1 GTF2I GTPBP10 GTPBP6 GUK1 GULP1 GYPC H1-1 H1-2 H1-3 H1-5 H3C1 H4C1 HACD1 HADHA HADHB HAPLN1 HAS2 HBEGF HDAC6 HDGF HDGFL3 HDHD3 HDLBP HEATR3 HECW2 HEG1 HELLS HELZ HERC4 HERC5 HERPUD2 HGD HIBADH HIBCH HINT2 HK1 HKDC1 HLA-A HLA-B HLA-C HLA-E HMGA1 HMGB2 HMGCL HMGCR HMGCS1 HMMR HNRNPUL1 HOGA1 HOMER1 HOMER2 HOOK3 HS3ST2 HSD17B10 HSDL2 HSP90AA1 HSP90AB1 HSPA1A HSPA4 HSPA4L HSPA8 HSPA9 HSPB1 HSPB2 HSPD1 HTATSF1 HUS1 HYDIN HYOU1 IARS2 ICAM1 IDH3A IDH3G IFFO2 IFI16 IFI44L IFIT1 IFIT2 IFIT3 IFRD1 IGBP1 IGFBP3 IGFBP7 IGSF3 IKBKB IL4I1 IL6 IL6ST IMPA1 IMPA2 INA INAVA INF2 ING1 INHBA INPP4B INPP5K INPPL1 IPO7 IPO9 IRAG1 IRF2BPL IRGQ IRS1 ISG20 ISG20L2 ISY1 ITFG1 ITGA1 ITGA11 ITGA2 ITGA3 ITGA5 ITGAV ITGB1 ITGB1BP1 ITGB3 ITGB6 ITGB8 ITM2B ITPKA ITPR1 ITPR3 ITPRID2 IVD IVL IVNS1ABP JAG1 JAK1 JMJD6 JPH2 JUNB JUP KAT8 KBTBD11 KBTBD3 KCNJ15 KCNJ16 KCTD10 KCTD12 KCTD20 KDM3A KDM4B KIAA0586 KIAA1217 KIAA1671 KIF11 KIF14 KIF16B KIF1C KIF21A KIF3C KIF4A KIFAP3 KIFC1 KLC1 KLC2 KLC4 KLHDC1 KLHL11 KLHL13 KLHL18 KLHL21 KLHL25 KLHL26 KPNA4 KYAT3 LACTB LACTB2 LAD1 LAMA4 LAMC2 LAMP1 LARGE1 LARP4B LARP6 LBH LCP1 LDAH LDB1 LDHB LDLR LEMD3 LENG9 LEPR LETM1 LIG1 LIMCH1 LIMK2 LIMS2 LIPG LMAN1 LMCD1 LMF2 LMNA LMO4 LMO7 LONP1 LOX LOXL3 LOXL4 LPAR1 LPCAT2 LRATD2 LRBA LRCH3 LRIG3 LRPPRC LRRC17 LRRC32 LRRC58 LRRC8A LRRN4 LTB LTBP2 LTBP3 LTN1 LUM MACF1 MACO1 MAD2L1 MAGED4 MAGEH1 MAGI1 MAN1A1 MAN1B1 MANF MAP3K4 MAP3K5 MAP4K3 MAPK12 MAPK7 MAPRE1 MARCKSL1 MAST3 MAST4 MASTL MBOAT2 MBTD1 MCAM MCCC2 MCFD2 MCM2 MCM3 MCM4 MCM5 MCM6 MCM7 MCUR1 MDH2 MDK ME1 ME2 ME3 MECOM MED16 MEGF6 MEGF9 MEIS2 MEST METTL16 METTL8 MEX3B MFGE8 MGARP MGAT2 MGLL MGMT MGP MGST1 MICAL1 MICAL3 MICALL2 MICOS13 MICU1 MIDEAS MIPEP MISP MKI67 MKNK1 MLX MLXIP MLYCD MME MMP2 MOCOS MON2 MORC2 MOV10 MPI MPLKIP MPZL1 MRAS MRC2 MRM1 MRM3 MRPL10 MRPL12 MRPL14 MRPL15 MRPL16 MRPL19 MRPL2 MRPL20 MRPL23 MRPL3 MRPL30 MRPL32 MRPL44 MRPL45 MRPL53 MRPL58 MRPS10 MRPS14 MRPS17 MRPS18A MRPS2 MRPS22 MRPS23 MRPS24 MRPS26 MRPS33 MRPS5 MRPS6 MRPS7 MRPS9 MSH6 MSMO1 MSRA MT-CO2 MTF1 MTHFD1 MTHFD2 MTIF2 MTIF3 MTM1 MTMR10 MTMR3 MTO1 MTRES1 MVD MYCBP2 MYH14 MYL6 MYL9 MYLK MYO10 MYO18A MYO1C MYO1D MYO5B MYO6 MYO9B MYOF MYORG MZT2B NAGK NAMPT NANS NAP1L1 NAPRT NASP NAT10 NAV1 NAV3 NAXE NBL1 NBR1 NCALD NCAPD2 NCAPG2 NCAPH NCAPH2 NCBP3 NCEH1 NCK1 NCKAP5L NCOA7 NCOR2 NDC80 NDEL1 NDOR1 NDST1 NDUFA10 NDUFAB1 NDUFAF2 NDUFAF7 NDUFB3 NDUFB5 NDUFB8 NDUFS8 NDUFV1 NECTIN3 NEFL NELFCD NEMF NEXN NF1 NFIB NFIX NFKB2 NFS1 NFX1 NFYC NHERF1 NIBAN1 NID2 NINJ1 NIPAL4 NIPBL NIPSNAP1 NIT2 NLN NLRX1 NME3 NMI NMT2 NNT NOC4L NOCT NOL3 NOL4L NOL9 NOX4 NPC2 NR2F1 NR2F2 NRBF2 NRDC NRG1 NRK NRP1 NSMAF NSRP1 NT5DC1 NTAQ1 NTN4 NUAK1 NUBPL NUCB1 NUCB2 NUCLEOLIN NUDT6 NUF2 NUMBL NUP50 OAT OBSL1 OCRL OGA OGDH OGDHL OGFOD3 OGFRL1 OR11H2 ORAI1 ORMDL2 OSBPL2 OSBPL8 OSCP1 OSTC OSTM1 OTUB2 OTUD6B OVCA2 OXCT1 OXR1 OXSM OXSR1 P3H3 P3H4 P4HA1 P4HA2 P4HA3 PA2G4 PABIR1 PACS1 PACSIN3 PADI2 PAG1 PALLD PALMD PAM PAPSS1 PARD6B PARG PARP1 PARP10 PARP12 PARP14 PARP4 PARVA PARVB PAWR PAX8 PBK PC PCBP4 PCCA PCCB PCDH10 PCDH7 PCID2 PCLAF PCM1 PCNT PCYOX1 PDCD4 PDCL3 PDE1A PDE1C PDE3A PDE4DIP PDGFC PDGFRA PDIA3 PDIA5 PDK3 PDLIM7 PDP1 PDP2 PDPR PDSS2 PDXDC1 PDXK PDZD8 PEA15 PELO PEX14 PEX2 PFKFB3 PFKP PFN2 PGGHG PGM2L1 PGM3 PGRMC1 PHAF1 PHB1 PHB2 PHC2 PHGDH PHLDA1 PHLDB2 PHOSPHO1 PIBF1 PICALM PIEZO2 PIK3IP1 PISD PITPNM2 PITPNM3 PITRM1 PJA2 PKN1 PLA2G15 PLA2G4A PLA2G4C PLAA PLAT PLAU PLCB1 PLCB3 PLCL1 PLD1 PLEK2 PLEKHA1 PLEKHA5 PLEKHF1 PLEKHG2 PLIN2 PLOD1 PLPP3 PLS1 PLSCR4 PLTP PLXNA1 PLXNA3 PLXNA4 PLXNB2 PLXND1 PML PMM1 PMPCA PMS2 PNMA1 PNP PNPT1 PODXL POFUT1 POFUT2 POGLUT1 POGLUT2 POLDIP2 POLR2G POTEI POTEJ POU3F3 PPA2 PPIF PPL PPM1E PPM1L PPME1 PPP1R10 PPP1R13L PPP1R14B PPP1R14C PPP1R21 PPP1R37 PPP1R8 PPP1R9B PPP2R1B PPP2R3A PRC1 PRDM2 PRDX3 PREP PRICKLE2 PRKAA1 PRKAB2 PRKG1 PRMT6 PRORP PRPF3 PRPH PRPS1 PRR15 PRRC1 PRRC2B PRRG1 PRSS23 PRUNE2 PRXL2C PSAT1 PSD3 PSIP1 PSMB10 PSMB6 PSMB9 PSMC2 PSMD2 PSMD4 PSME1 PSME3 PSME4 PSTPIP2 PTAR1 PTBP2 PTCD3 PTER PTGES PTGES2 PTGES3 PTGIS PTGR3 PTGS2 PTK2 PTK7 PTMS PTP4A1 PTPN1 PTPN14 PTPN21 PTPN3 PTPRA PTPRJ PTX3 PUM3 PUS7 PVR PWP1 PXDC1 PXDN PXN PYCR2 PYGL PYGO2 PYROXD1 QRSL1 R3HCC1 R3HDM1 RAB11A RAB13 RAB34 RAB38 RAB39B RAB3A RAB3B RAB3GAP1 RAB5A RAB6A RAB8B RAB9A RAC2 RACGAP1 RAD18 RAD54B RAI14 RALA RANBP6 RANGAP1 RAPGEF2 RAPH1 RASAL1 RASSF3 RASSF6 RB1 RBCK1 RBFA RBM18 RBM27 RBM5 RBMS1 RBMS3 RBP1 RBPJ RCAN1 RCN3 RDH11 RDX REEP4 REST RFC3 RFLNB RGPD5 RGS4 RHOF RHPN1 RHPN2 RILPL1 RIN1 RIOK1 RIOK3 RIPK2 RIPOR1 RIT1 RNASEH1 RNF20 RNF40 RNGTT RPGRIP1 RPL27A RPL4 RPN1 RPRD1A RPS3 RPS6KA1 RPS6KA5 RPUSD4 RRAD RRAS2 RRBP1 RRM2 RRP7A RSU1 RTN4IP1 RUFY2 RUNDC1 RUSC2 RUVBL1 RUVBL2 SAA2 SACK1B SACK1G SACS SAMD4A SAMM50 SAR1A SARAF SC5D SCARF2 SCCPDH SCD SCHIP1 SCIN SCP2 SCRN3 SCYL1 SDC1 SDC3 SDC4 SDCBP SDHA SDHAF3 SDHB SEC13 SEC14L2 SEC23A SEC23IP SEC24A SEC24C SEC24D SEC31A SEC61A1 SEC63 SEL1L SELENOM SEMA4B SEMA4D SEMA5A SEMA7A SEPHS2 SEPTIN8 SERPINA1 SERPINB1 SERPINB2 SERPINB9 SERPINE1 SERPING1 SERPINI1 SETD3 SETD7 SETMAR SF3B3 SF3B5 SFN SFRP1 SFT2D3 SFXN3 SGCB SGPP2 SH2D4A SH2D5 SH3BGR SH3BGRL2 SH3BP4 SH3BP5L SH3PXD2A SHB SHC3 SHCBP1 SHMT2 SHROOM4 SIPA1L3 SIRAL1 SIRPA SIRT2 SIRT3 SKA2 SKIL SLAIN2 SLC12A2 SLC12A4 SLC12A7 SLC16A2 SLC16A5 SLC19A2 SLC1A1 SLC1A4 SLC1A5 SLC20A2 SLC22A3 SLC25A10 SLC25A11 SLC25A13 SLC25A22 SLC25A24 SLC25A30 SLC25A5 SLC25A6 SLC29A1 SLC2A1 SLC2A3 SLC2A6 SLC34A2 SLC34A3 SLC35D1 SLC35E1 SLC35F5 SLC38A5 SLC39A14 SLC3A2 SLC43A3 SLC46A3 SLC48A1 SLC4A1AP SLC6A6 SLC6A9 SLC7A1 SLC7A5 SLC7A6 SLCO2A1 SMAD3 SMARCB1 SMARCC1 SMARCE1 SMC3 SMC4 SMG8 SMIM12 SMIM26 SMPD1 SMPD2 SMPDL3A SMURF2 SNAP47 SNCA SNRNP200 SNRPB SNUPN SNX1 SNX2 SNX30 SNX4 SNX5 SOAT1 SOD2 SORD SOS2 SOX9 SPARC SPART SPAST SPATA20 SPC24 SPDL1 SPECC1 SPG21 SPHK1 SPICE1 SPNS2 SPOCK1 SPTBN1 SPTBN2 SPTLC2 SPTY2D1 SQLE SQOR SRD5A3 SRF SRGAP1 SRM SRPRA SRPRB SRPX2 SRSF12 SSBP3 SSR1 SSR4 SSRP1 ST3GAL1 ST6GAL2 STAP2 STARD13 STARD4 STAT1 STAT2 STAT6 STAU1 STBD1 STIM1 STING1 STK32B STK38L STK4 STOM STRAP STRBP STRIP1 STX12 STX1A STX3 STX5 STYK1 SUCLA2 SUCLG1 SUCLG2 SUFU SULF1 SULT1A1 SULT1C2 SUPT16H SUPV3L1 SVIL SVIP SYDE1 SYNC SYNE1 SYNE2 SYNJ1 SYNM SYNPO2 SYTL4 TACSTD2 TAGLN TAGLN2 TANC2 TAP1 TAPBP TAPT1 TARS2 TASOR TAX1BP3 TBC1D10A TBC1D10B TBC1D2 TBC1D4 TBC1D5 TBC1D8B TBC1D9 TBCD TBL1XR1 TBL2 TBPL1 TBX3 TCF12 TCF3 TCP11L1 TDG TEFM TERF1 TERF2IP TES TEX10 TEX2 TFAM TFB1M TFEB TGFB1 TGFB1I1 TGFB2 TGFBI TGFBR2 TGFBRAP1 THOC6 THUMPD1 TIFA TIMM44 TIMMDC1 TIMP1 TIMP2 TINF2 TK1 TK2 TLE3 TLE5 TLN1 TLR3 TM4SF1 TMCC1 TMCO1 TMCO4 TMED3 TMEM165 TMEM200A TMEM214 TMEM43 TMLHE TMOD3 TMPO TMX1 TMX2 TNC TNFAIP2 TNFAIP3 TNFAIP8 TNFRSF21 TNFSF10 TNFSF4 TNFSF9 TNS1 TOMM34 TOMM70 TOP1 TOP2A TOR1B TOR2A TP53I3 TPM1 TPM2 TPM4 TPST1 TPX2 TRAF1 TRAF3 TRAF5 TRAF6 TRAM1 TRANK1 TRAP1 TRAPPC10 TRAPPC2L TRAPPC8 TRIM13 TRIM2 TRIM24 TRIM32 TRIM38 TRIM4 TRIM5 TRIO TRIP10 TRIP11 TRMT13 TRPC1 TRPS1 TSLIG3A TSPAN13 TSPAN2 TSPAN4 TSPAN8 TSPO TSR2 TSR3 TTC33 TTC38 TTC39C TTC4 TTC5 TTC7A TTLL12 TUBA1C TUBA4A TUBA8 TUBB2A TUBB4B TUBB6 TUBE1 TUBGCP2 TUFM TUFT1 TUT7 TXNDC5 TXNIP TXNRD1 TYMP TYSND1 UAP1 UAP1L1 UBA7 UBASH3B UBE2C UBE2F UBE2J1 UBE2L6 UBE3B UBFD1 UBL5 UBL7 UBR1 UBR3 UBR7 UBTD1 UCK2 UFC1 UFM1 UGDH UGGT2 UGT1A6 UHRF1 UIMC1 ULK1 UNC5B UPF1 UPF2 UQCC4 UQCR10 UQCRC2 UQCRFS1 USO1 USP1 USP11 USP53 USP54 UTP20 VAMP4 VAMP5 VARS2 VASP VAT1 VAT1L VCAM1 VDAC1 VDAC3 VDR VEPH1 VKORC1L1 VLDLR VMP1 VPS11 VPS13C VPS18 VPS26A VPS35 VRK2 VSIR VWA5A VWA8 WARS2 WDHD1 WDR3 WDR35 WDR41 WDR44 WDR46 WDR7 WDR73 WDR89 WFS1 WNK4 WNT5B WNT7A WWC2 XDH XIAP XPC XPNPEP3 XRCC4 XRN2 XYLT1 YARS2 YBX1 YEATS4 YIF1A YIF1B YIPF5 YRDC YWHAE YWHAH YY1 ZBTB18 ZBTB20 ZC3H18 ZC3H7B ZCCHC10 ZCCHC8 ZCCHC9 ZDHHC13 ZEB1 ZEB2 ZFAND1 ZFPL1 ZMYM2 ZNF276 ZNF281 ZNF318 ZNF395 ZNF43 ZNF45 ZNF587 ZNF705A ZNF827 ZNF845 ZNRF2 ZSWIM8 ZW10 ZWINT ZYX
Column: 12276_2024_1319_MOESM6_ESM.xlsx-Sheet1-Supplementary_Table_5_Significantly_differential_expressed_proteins_between_control_and_rTGF-beta_stress_hTECs_cell_lines

Genes (68): ACAD10 ACAD11 ACADM ACOT13 ACSF2 ACTN1 ASNS BGN CALU CDH6 COA3 COL11A1 COL18A1 COL1A1 COL4A1 COL5A1 CRIP1 DAP3 DARS2 DECR1 EMILIN1 FDXR FN1 FSCN1 GFM1 HADHA HADHB HSD17B10 IARS2 IGFBP7 ITGAV ITGB1 ITGB6 LRPPRC MCAM MRPL10 MRPL15 MRPL19 MRPL2 MRPL30 MRPL32 MRPL45 MRPL53 MRPS10 MRPS23 MRPS24 MRPS26 MRPS33 MRPS5 MRPS9 PCCA PCCB PNPT1 PXDN RBP1 RPN1 SERPINE1 SHMT2 SPARC SSR4 TAGLN TAGLN2 TGFBI TNC TPM1 TUFM TXNDC5 WARS2
Column: 12276_2024_1319_MOESM11_ESM.xlsx-Sheet1-Unnamed_1

Paper: PMC11542076
